Source: Rummagene, which extracts columns of genes from supplementary tables. Genes are given as human symbols even where the study used another organism, and not in the table's order.

Genes (76): CYP1A2 CDO1 UGDH GUSB ASPDH PNPO DOLK CYP1A1 GLYCTK GCH1 HYAL2 MT-ND1 NEU1 BCAT2 PIGA GADL1 PAPSS2 ACACA POMT1 AGPS GGT7 B3GNT5 RFK MPI DAO TDO2 NUDT9 NFS1 PANK1 CYP46A1 CTH PLA2G10 HK3 HAL GPI OXSM GLUD2 CYP11A1 GPD1L HMGCS1 B4GALNT1 ACSS1 XYLT1 HPRT1 DHFR PAH GOT1 CHIA BCO1 FUT8 TAT MDH1 OGT OTC CYP2D6 GALNTL6 SDS A3GALT2 FDFT1 PIK3C3 DGLUCY ACAA2 LIAS PCYT2 ACAT2 MTR ELOVL6 GATM GALM CS CAD SHMT2 MGAM SPTLC1 AASS ALAS1
Column: 12967_2025_6347_MOESM2_ESM.xlsx-Table_S1-Unnamed_2

Genes (73): ALDH2 GALNT5 SELENOI GLS2 IMPDH1 PLPP1 NEU3 COQ2 GPD1 HMGCS2 ADH1A IDO1 SPTLC2 LIPT2 MT-ND2 SDSL PLA2G2D PANK4 POMT2 B3GALT4 CYP17A1 HK1 HLCS DDC SQLE NTPCR ALAS2 QPRT UGT2A1 BCAT1 MDH2 CHIT1 CYP2C9 CTH MTM1 B3GALT1 GGT6 PIGH GLUD1 SHMT1 GAD1 ACAT1 HYAL1 ALPL DHODH DPAGT1 ALDH7A1 GAMT MGAM2 ACLY G6PD EOGT ACSS2 PAPSS1 B4GALT1 DHFR2 B3GALNT1 ADPRM ACACB CYP39A1 GOT2 UROC1 HSD17B12 XYLT2 PMM2 GALK1 ASS1 ACP5 HADHB NAT2 CBS KL PDXK
Column: 12967_2025_6347_MOESM2_ESM.xlsx-Table_S1-Unnamed_3

Genes (75): HACD2 CYP3A4 AADAT LSS PLA2G2E ADH1B ACO2 IDO2 CEPT1 POFUT1 MTMR1 PDXP NAPRT AOC3 AGXT UGT2A3 LIPT1 GBGT1 ST3GAL2 ALDH3A2 PLPP3 GPD2 B4GALT2 HEXA PDHA2 HSD3B7 NAT1 GALT GAD2 COQ3 PIGC GLS EARS2 GAA CYP2D7 GALNT17 BCAT2 TAT IL4I1 ALG5 IMPDH2 PGLS B3GALT2 BTD HMGCL CS SPTLC3 B4GALT7 ACSS3 ASL ACP1 PANK3 UGT2A1 NEU4 HADH SPAM1 HMGCS1 HK2 CKM MTHFD1L MT-ND3 AMDHD1 NUDT5 UMPS ALPL GGT1 SCLY PMM1 POMGNT1 GLUL MCAT STS ACAA1 ALPI BPNT1
Column: 12967_2025_6347_MOESM2_ESM.xlsx-Table_S1-Unnamed_4

Genes (75): MTMR2 KYAT3 ST3GAL1 B3GALT6 HADHA A4GALT GMPS DDO KDSR CYP2C9 MT-ND4 UGT2B17 PDHA1 GALNT11 AOC2 ACAA2 ALG13 PLA2G3 HACD1 ADH1C GGT5 CPS1 ALPI OGDHL BHMT IL4I1 NEU2 HKDC1 PCYT1B MTHFD1 H6PD BCAT1 UGT2A3 CYP2A6 BPNT2 CKMT1A PNP COQ6 PANK2 GANC PLPP2 EPRS1 FASN AFMID SULT2B1 ACO1 GMPPB HYAL4 ALPP ACP2 CYP51A1 GRHPR ACO2 PGM1 HEXB CYP1B1 CH25H PIGQ B4GALT1 HMGCS2 GPAM ARG2 B4GALT3 FTCD BCKDHA PHOSPHO2 B3GALT5 ALDH1B1 POFUT2 GLUD2 CNDP1 HMGCLL1 CSAD GALE CMPK1
Column: 12967_2025_6347_MOESM2_ESM.xlsx-Table_S1-Unnamed_5

Genes (76): MFNG PIGP HMGCR PPCS KYAT1 NMRK1 HYAL3 UGT2B11 PDHB GLB1 ACO1 FLAD1 CERS2 ALPG GLYCTK GALNT12 PGD ASNS CYP3A4 ADH7 GCK MTMR3 OXCT1 GSTA5 CARNS1 CYP7B1 OGDH KMO B3GNT2 IDH1 GLA GPAT2 UGT2B17 GMPPA XDH SELENOI GADL1 B3GAT3 GLUD1 SUOX ALDH7A1 HACD4 UGP2 PGM2 AOX1 GGCT HDC ALG14 HADHB ALAD ECHS1 SI NAGK CYP21A2 ST8SIA5 FUT1 CA13 ALPP PAH BCKDHB BHMT2 PCYT1A TPMT MTHFD2 B4GALT2 MT-ND4L EHHADH CMPK2 OXSM TM7SF2 HPD COQ5 PLA2G2F MAOB CKMT2 ARG1
Column: 12967_2025_6347_MOESM2_ESM.xlsx-Table_S1-Unnamed_6

Genes (73): CA1 B4GALT3 CHST6 ECHS1 CERS3 DPM1 DLAT GPI HGD FUT2 DLST HEXA OXCT2 NME6 MAOA ALDH9A1 ST3GAL5 UGT2B28 NOS1 PGM3 MVK MT-ND5 ACAT2 GALNT13 PSAT1 CYP7A1 IDH2 AOC1 PGAM1 NIT2 UGP2 XDH EXTL2 UGT2B11 TXNRD1 NMRK2 GMDS MTHFD2L GUSB RPE ALPG MSMO1 CNDP2 LFNG COQ7 CKB B3GALT5 PIGY SQOR HADH CSGALNACT1 KYNU PLA2G12A HMBS PPCDC CHAC1 DBT PRPS1L1 HSD3B1 MECR GPAT4 ENPP1 HACD3 CHPT1 ADH4 OLAH ADO MTR DHFR GSTA2 PGM1 MTMR4 FMO1
Column: 12967_2025_6347_MOESM2_ESM.xlsx-Table_S1-Unnamed_7

Genes (69): CERS6 CHAC2 RPEL1 RFNG DLD DPM2 AKR1B1 NSDHL ALDH3B1 PLA2G12B HSD3B2 CYP27A1 ETHE1 ACP1 PGAM2 GSTZ1 ACAT2 ACAT1 ABAT ALDH2 ENPP3 MAT2B PMVK GPAT3 IDS ST8SIA1 HAAO NME7 GGT7 DHFR2 UAP1 UGT2B28 FMO2 MTMR8 SHMT2 ITPA CKMT1B UROS GALNT14 ACADS EXTL3 GFUS NQO1 GCDH GPT2 CSGALNACT2 ENPP1 TXNRD3 PGM2 FUT3 ACSL6 PPT1 MT-ND6 GSTA4 PFKM CA6 NT5C2 CEPT1 HEXA ADH5 IDH3B HEXB HADHA B4GALT4 PRPS2 TECR NOS2 ST3GAL3 UGT1A6
Column: 12967_2025_6347_MOESM2_ESM.xlsx-Table_S1-Unnamed_8

Genes (72): FAH SRM ALDH3A2 PIGL ACADM GGCX GALNT16 MPST ACSL4 PPT2 CYP8B1 BLVRB PLA2G1B UGT1A6 NOS3 PRPS1 SLC33A1 UGT1A4 ADH6 ACADS ALDH3B2 PLA2G10 TKT MAT1A UAP1L1 HADHA EXTL1 SHMT1 ACSM1 GSTO2 MCEE NDUFS1 AKR1B10 B3GNT7 IDH3G MVD ENPP3 HEXD CA7 NME2 MTMR6 PGAM4 PECR AGPAT1 TPK1 HSD17B7 B4GALT1 HK3 B3GAT1 DPM3 GGT6 UROD TXNRD2 ACAT1 EHHADH CES1 PKM NT5C1A FPGS CHSY3 AZIN2 IDUA CERS1 FPGT PFKP GPT FMO5 ACMSD ST3GAL3 HEXB SRD5A1 OPLAH
Column: 12967_2025_6347_MOESM2_ESM.xlsx-Table_S1-Unnamed_9

Genes (72): SCD ST3GAL4 COASY VKORC1 GGH MAT2A CES2 PLA2G5 AGPAT2 ST6GALNAC3 MAN2C1 PLA2G2D AGXT NDUFS2 TYR AKR1D1 BDH1 AGMAT UGT1A1 CERS4 EXT1 SRD5A2 PIGW NAGA EHHADH FCSK DHRS3 ACSM2A ALDH1B1 EBP ABHD17A BPGM OGDHL GCLC TST PKLR ALDH1A3 GART GBA3 GLS2 NT5C1B PCCA SMS GSTM4 CPOX ACADM IDI1 B4GALT2 AK7 HADHA NME4 INMT ECHS1 PPAT GNE HK1 GALNT15 MTMR7 CHST1 CA12 UGT1A4 GGT1 FMO3 CHSY1 IDH3A AKR1A1 ALG1 ARSB B3GAT2 TKTL2 PFKL ACSL1
Column: 12967_2025_6347_MOESM2_ESM.xlsx-Table_S1-Unnamed_10

Genes (71): CHST10 HK2 ACACA ACOX3 AMD1 GSTT2 ODC1 GLS SCD5 EXT2 ST6GALNAC4 PAPSS2 AK4 RENBP MAN2B1 PTS ATIC OGDHL GCLM TKTL1 MTMR14 UGT1A3 AGXT2 OGDH FBP1 CERS5 SRD5A3 DHCR24 PLA2G2E ACSM4 UGT2A1 CHPF GPLD1 IDI2 GART PLA2G2A BDH2 VKORC1L1 ST3GAL3 AKR1C4 DHRS4 IVD FUT1 EHHADH ACSL5 ABO ALG2 AASDHPPT GGT5 UGT1A1 CA5B NDUFS3 FMO4 PPOX PCCB ALDH3A1 HPSE PHGDH NME1 AGPAT5 B4GALT3 ENOSF1 GYS2 NT5C ECHS1 ALDH7A1 SMOX ABHD17B TKFC GALNT18 TH
Column: 12967_2025_6347_MOESM2_ESM.xlsx-Table_S1-Unnamed_11

Genes (68): AOC3 UGT2A3 FDPS HPSE2 PI4KA SPR FTCD UGT1A3 GLUL AK5 ALDH9A1 ACSL3 GALNTL5 ABHD17C ST6GALNAC5 HK3 GSTT1 B4GALT1 PIGM SRM ECHS1 CYP2C19 ASS1 GOT1 NDUFS4 FECH PFAS FUT9 SLC27A5 GK2 HPD NME3 HKDC1 GCDH UGT2B10 FADS2 GYS1 ASAH1 ACOX1 BAAT MAN2B2 GSS DCT ACSM5 CHPF2 NT5M PLA2G2C PAPSS1 VNN1 ACADSB ACACB CHST2 SC5D AKR1C2 OGDH HADH TALDO1 ALG11 PSAT1 PLA2G3 ST6GAL1 FBP2 FUT2 NANS LCLAT1 CA14 MMUT NDST1
Column: 12967_2025_6347_MOESM2_ESM.xlsx-Table_S1-Unnamed_12

Genes (67): DSE HK1 PLA2G2F ASAH2 ACAT2 ST6GALNAC6 FUT4 SGSH UGT1A9 ST6GAL2 HADHA RPIA GCK AMACR MBOAT1 SEPHS2 PI4KB SMS NT5C3A ACSM3 ELOVL5 ACAD8 NANP AOC2 ACADS PIGX DLST NDST2 NME1-NME2 ALDOC UGT2B17 VNN2 HIBCH AKR1B1 ST3GAL1 CYP2B6 LAP3 ASL PSPH CHST4 HAO2 TYRP1 NDUFS5 MANBA AK2 GOT2 ACYP2 AKR1C3 CA9 MTFMT GSTM3 DHCR7 PAICS GK GLUD2 PLA2G4E UGT2B10 GGPS1 COX10 ASPA ACSBG1 B4GALT2 DHRS4L2 ALG3 ELOVL1 GYG1 GALNT10
Column: 12967_2025_6347_MOESM2_ESM.xlsx-Table_S1-Unnamed_13

Genes (67): GLB1 NT5C3B ANPEP COX15 MTAP G6PC1 GALNT2 SEPHS1 NPL MGST1 PI4K2A AMT AMD1 DDC CHST11 ST3GAL3 GYG2 ELOVL2 MGAT5B HAO1 ENGASE PLA2G12A CYP11B1 ACADM MBOAT2 HNMT ACSBG2 ALG9 AK1 ACYP1 ACOX2 ADSL GPAM ALDH2 GLUD1 HK2 UGT2B11 NDUFS6 ST3GAL2 DLD ALDOA B4GALT3 DHRS9 ST3GAL1 UGT2B7 ACACA DERA PLA2G4A PIGV HADHA CA3 AK9 LIPA FADS1 NDST3 TAT HGSNAT PDSS1 ACER2 EHHADH UGT1A9 ACSM2B GCAT ADSS1 AKR1B10 ACAT1 CYP3A5
Column: 12967_2025_6347_MOESM2_ESM.xlsx-Table_S1-Unnamed_14

Genes (65): B4GALT4 ADSS2 MRI1 POMGNT2 ALG12 CEL HYKK GALNT3 ALDOB PIGN PI4K2B DBH FUCA1 GSTA5 CAT G6PC2 ACSM6 MGST3 UGT2B7 ECHS1 ACACB PSTK UGT2B28 HKDC1 CPS1 PNPT1 EHHADH ELOVL3 ST3GAL2 GPAT2 HEXA UGT1A10 IL4I1 CYP11B2 NAGLU JMJD7-PLA2G4B CA5A NDST4 ALAS1 ST8SIA1 RBKS ALDH2 ACER1 NDUFS7 AGPAT3 SUCLG1 ELOVL2 CMAS PDSS2 AOC1 ACADL B3GLCT NT5C1B-RDH14 RDH8 CBR1 MAOB MTR PLA2G12B HSD17B4 GBE1 ALDH3A2 ATIC MMAB CHST12 BCAT2
Column: 12967_2025_6347_MOESM2_ESM.xlsx-Table_S1-Unnamed_15

Genes (64): PNMT SUCLG2 ACER3 ALDH1B1 GSTP1 GALNT1 PIGB SACM1L APRT L2HGDH CYB5R1 PLA2G1B ELOVL4 HADH SEPSECS PGM1 TYMS AKR1D1 ACOX3 GLCE B3GALNT2 PYGL UGT1A6 SOAT2 SCP2 PHYKPL BCAT1 GPAT4 FUT9 ACADSB PLA2G4B DHDDS GRHPR GSTA2 AKR1C3 FUCA2 RDH10 NT5E NDUFS8 ALAS2 AGPAT4 ALDH3A2 G6PC3 MLYCD AK8 POGLUT1 ECHS1 ALG6 ENTPD3 TPI1 UGT1A8 SMOX HEXB ADSL MAOA GALNS HPD CA8 HMOX1 GOT1 PFKM APIP CHST13 UGT1A10
Column: 12967_2025_6347_MOESM2_ESM.xlsx-Table_S1-Unnamed_16

Genes (61): THTPA SOAT1 MAOB DPYD NUS1 PIPOX PYGM CHST3 MIF CA2 NT5C2 ALDH3B1 ACOX1 GNPAT PGM2 PIGF NMNAT3 COMT UGT1A4 GSTA4 AGA HS2ST1 ACAT2 AKR1C4 ENTPD8 ENOPH1 ALDH7A1 ABAT ACADVL PGP HADH ACOT8 ALDH2 ALDH1B1 PFKP SUCLA2 HMOX2 GLB1 PLA2G4C PLA2G5 GAD1 UGT1A8 ALDH1L1 CYB5R3 ELOVL5 GSTM1 GALNT6 POMK GXYLT1 RDH11 FUT4 GOT2 GPAT3 QDPR ASPNAT INPP5F GAPDH NDUFV1 UGT1A5 DEGS1 ALG8
Column: 12967_2025_6347_MOESM2_ESM.xlsx-Table_S1-Unnamed_17

Genes (62): ASH1L GPT2 ELOVL6 LCT ALG10 CHST7 ALDH3A2 NDUFV2 UGT1A1 UGT1A5 ACAT1 MAOA HSD17B10 PYGB AGXT GNS GXYLT2 RDH12 HSD11B1 FNTA ENTPD1 BAAT PIGO UGT2B15 PIP5K1C HS6ST1 GSTM5 DPYS RIMKLB ALDH9A1 SDHA GLYAT CA4 ADPRM GAD2 HADHA GBA1 PCBD2 PLA2G4D PFKL GALNT4 GSTO2 NMNAT1 NT5C1A CYB5R2 AGPAT1 ALDH3B2 PCCA ADI1 BLVRA ALDH7A1 MARS2 GAPDHS LRTOMT FUT5 PRPS1L1 DEGS2 GCDH CYP2R1 CRPPA ALDH1L2 PLA2G2A
Column: 12967_2025_6347_MOESM2_ESM.xlsx-Table_S1-Unnamed_18

Genes (57): AGL CHST15 HEXA ALDH1B1 NT5C1B PIP5K1A PRPS2 CYB5R5 ALDH9A1 DOT1L LALBA PGK2 FUT6 TAT UGT1A3 PLA2G2C GBA2 ALG10B KYAT3 MAOB GPT ACSL6 PLPP1 CANT1 SGMS1 GPAA1 NDUFV3 ALDH1A3 RIMKLA SDHB UGT2B15 GSTM4 PCBD1 PLA2G4F UPB1 ABAT CYP27B1 ELOVL7 AGPAT2 GLUL UGT1A7 FBP1 AOC3 ACAA1 HS6ST2 MTHFR ALDH3B1 RDH16 MGST2 BLVRB PCCB GALNT9 COLGALT1 FNTB NMNAT2 HSD11B2 FKTN
Column: 12967_2025_6347_MOESM2_ESM.xlsx-Table_S1-Unnamed_19

Genes (57): PIP5K1B PLA2G4E ENTPD4 NT5C GADL1 NDUFA1 FOLH1 UGT2B4 GALNT7 ALDH5A1 UGT1A7 UST EHMT2 PAH AOC2 SHMT2 PLA2G6 CYB5R4 ECHDC1 AGPAT5 B4GALT1 HSD17B12 ACOT4 ACAA2 COLGALT2 ENPP1 HS6ST3 SGMS2 GSTA1 PLPP3 UGT2B10 ALDH3B2 SDR16C5 SDHC FBP2 PRPS1 AKR1C1 STT3A CYP24A1 HEXB GSTT2 IL4I1 PIGK MAOA KYAT1 MTHFS ALDH3A1 ACOT12 UGT2A1 AMY1C NAGS ACSL4 FUT7 ALDH7A1 RCE1 PGK1 FKRP
Column: 12967_2025_6347_MOESM2_ESM.xlsx-Table_S1-Unnamed_20

Genes (54): CARNS1 RXYLT1 ACOT2 ALDH1A3 PGAM1 ASPA RGN CYP7B1 PLA2G4A SDHD ENTPD5 ACSL1 ALDH9A1 LCLAT1 ST3GAL6 HADHB UGT1A9 GLDC PLB1 ACY1 UGT2A3 PLOD3 AOC3 HSD17B6 EHMT1 NT5M NDUFA2 AMY2A ST20-MTHFS AADAT SHMT1 HS3ST1 ZMPSTE24 GALNT8 B4GALT2 GSTT1 PIGS HK3 SMPD1 LDHAL6A HMGCS1 CHST14 MCEE GSTM2 PIP5KL1 PFKFB1 UGT2B4 DNMT1 PLPP2 ENPP3 HACD2 TH STT3B UGT2A2
Column: 12967_2025_6347_MOESM2_ESM.xlsx-Table_S1-Unnamed_21

Genes (51): LRAT ALDH3A1 HK1 NDUFA3 HS3ST2 HMGCS2 OCRL UGT2B7 UGT2A2 PFKFB2 NT5C3A PIGT JMJD7-PLA2G4B PCCA ABHD14A-ACY1 GSTM3 AMY1A MIOX DNMT3A GSTA3 CNDP1 ACOT1 MMUT CARNMT1 PLAAT3 AOC2 ACSL5 NUDT12 POMT1 SMPD2 ENTPD6 TPH2 ICMT LDHAL6B B4GAT1 GAD1 AMT PGAM2 RPN1 IDNK KMT2A SULT1E1 POC1B-GALNT4 MBOAT1 LPIN1 ST8SIA1 GLA FH GLDC UGT2B17 HACD1
Column: 12967_2025_6347_MOESM2_ESM.xlsx-Table_S1-Unnamed_22

Genes (51): KMT2D AMT DGAT1 HMGCL UGDH ACOT7 FADS2 LDHA TPH1 UGT2B11 HK2 NADSYN1 RPN2 UGT1A10 AKR1B1 GAD2 GLYCTK ACSL3 HS3ST3B1 MGST1 ALDH3B1 PCCB MDH1 RGN LPIN3 PTGS1 DPYD PFKFB3 PGAM4 DNMT3B PIGU A4GALT HSD17B1 CTPS1 C1GALT1 INPP5B SMPD3 LARGE1 PLA2G4B AMY2B CNDP2 SUCLG1 COXFA4 POMT2 PCYOX1 MBOAT2 HACD4 ALOX15 GSTO1 DLD NT5C3B
Column: 12967_2025_6347_MOESM2_ESM.xlsx-Table_S1-Unnamed_23

Genes (51): MGST3 MOCS1 BAAT UGT2B28 MCEE PFKFB4 CTPS2 DAD1 NT5C1B-RDH14 CYP1A2 GCSH INPP5E AWAT2 KMT2C AHCYL2 ACSBG1 ALDOC PTGS2 HACD3 LARGE2 PGAP1 AGPAT3 NAMPT SMPD4 DPYS HS3ST3A1 ALDH3B2 SUCLG2 HMGCLL1 ACOX3 LDHB CARNS1 HKDC1 ENO3 LPIN2 HSD17B2 DDC MDH2 DLD GSTT2B UGP2 AMY1B B3GALNT1 PLA2G4C COXFA4L2 ABAT ALDH2 UGT1A8 C1GALT1C1 AKR1B10 CNDP1
Column: 12967_2025_6347_MOESM2_ESM.xlsx-Table_S1-Unnamed_24

Genes (48): GCSH NDUFA5 PIGZ B3GNT2 PFKM UGT1A5 PLA2G4D HS3ST5 ENO2 CD38 GSTK1 PNPLA4 ACOX1 AMDHD2 NT5E ALDH3A2 ACSBG2 TECR UPB1 MMUT AGPAT4 UGT1A6 DAO CYP2C8 TIGAR TUSC3 KMT2B PLPP5 PC AKR1A1 GSTP1 LDHC ALDOA GCNT1 SYNJ1 ALDH1A3 AHCYL1 SUCLA2 ENPP7 MOCS2 SAT2 MAOB OXCT1 TREH POLR1A ALDH5A1 PTGES HSD17B6
Column: 12967_2025_6347_MOESM2_ESM.xlsx-Table_S1-Unnamed_25

Genes (46): MAOA GCNT3 SAT1 AHCY POLR1B CERK UGT2B15 PIGG ACAA1 PTGES2 CPT1A HPGDS BST1 ALDH1B1 HSD17B7 ALDH3A1 CRYL1 NDUFA6 LDHD UGT1A4 ACOT4 GNPNAT1 HYI ENO1 PGM1 DDOST SYNJ2 PLPP1 PNP PLPP4 GSTM1 HIBCH GPHN PFKP GLUD2 KMT2E ALDH6A1 CYP2C9 KHK AGXT2 PCK1 ALDOB OXCT2 RPE65 PLA2G4F B3GNT3
Column: 12967_2025_6347_MOESM2_ESM.xlsx-Table_S1-Unnamed_26

Genes (45): NSD1 AACS BCAT2 HPRT1 NDUFA7 PCK2 HIBADH EPHX1 RDH5 ADH1A POLR1H UGT1A7 HSD17B8 B3GNT4 CYP2C19 GNPDA1 MOCOS PLA2G6 GLUD1 NADK HADHA LDHAL6A CPT1B GLYCTK GCNT4 DGKZ GSTM5 PFKL MAOB ALDH7A1 DOLPP1 PIK3CA FBP1 PGM2 PLPP3 ALDH2 PLPP1 PTGES3 RPE UGT1A1 ACOT2 SORD GATM ENO4 GLO1
Column: 12967_2025_6347_MOESM2_ESM.xlsx-Table_S1-Unnamed_27

Genes (44): BDH1 CYP2J2 GCNT2 ALDH6A1 FBP2 POLR1F GAMT GNPDA2 PLB1 PLPP3 HOGA1 ST3GAL1 NSD2 CPT1C LDHAL6B NDUFA8 ALDH9A1 MAOA AKR1B1 HSD17B12 ADH1B EHHADH ACOT1 MGAM BCAT1 PDHA2 HK3 ALDH3A2 HAGH CBR1 UGT2B4 AOX1 NADK2 IMPDH1 ALDH4A1 PLPP2 CYP2B6 UGT1A3 PIK3CD PKM RPEL1 MGST2 MOGS DGKD
Column: 12967_2025_6347_MOESM2_ESM.xlsx-Table_S1-Unnamed_28

Genes (42): DGKI NSD3 AFMID PFKM CYP2E1 ALDH1A2 IMPDH2 GANAB ALDH1B1 ACOT7 LDHA GSTA1 AGXT2 PKLR XYLB GRHPR HK1 CPT2 UGT2A2 NNT GFPT2 MGAM2 ADH1C CBR3 PLAAT3 LPIN1 POLR1E PIK3CB NOS1 SULT2A1 CYP1A1 PLPP2 PDHA1 CHDH NDUFA9 AKR1B10 ECHS1 BDH2 ALDH2 UGT2B10 ST3GAL2 GLUL
Column: 12967_2025_6347_MOESM2_ESM.xlsx-Table_S1-Unnamed_29

Genes (38): ECI1 ADH7 PIK3CG ACADM ALDOC GCLC THEM4 LPIN3 CAD NDUFA10 ALDH7A1 PFKP NOS2 GSTM2 GFPT1 ST6GALNAC1 SGPP1 MAN1B1 AKR1B1 ALDH1A1 POLR2A PDHA2 UGT1A9 NME6 GUSB DGKA PRXL2B SETD1B LPCAT4 HK2 CYP3A4 PDHB LDHB GAA ALDH3A2 NNMT ME2 CYP1A2
Column: 12967_2025_6347_MOESM2_ESM.xlsx-Table_S1-Unnamed_30

Genes (39): TBXAS1 PTEN BHMT MLYCD POLR2B MAN1A2 ALDH1B1 UGT2B7 LDHC HKDC1 AKR1B10 NDUFAB1 GANC B3GNT6 ALDOA GLS2 ALDH9A1 SETD1A ME3 CYP3A5 SGPP2 ECI2 CYP3A4 DGKE ENPP6 NME7 LPIN2 THEM5 NOS3 GCLM CYP2A6 PDHA1 CYP26A1 UXS1 AOX1 ADH4 DLAT PFKL GSTA3
Column: 12967_2025_6347_MOESM2_ESM.xlsx-Table_S1-Unnamed_31

Genes (34): PTGDS ADH5 CYP3A7 ARG2 ENPP2 GCK AOX1 UGT1A10 GSTO1 PDHB NDUFA11 GSS DCXR CDA CYP4A11 NME2 ACAT2 ME1 B4GALT5 GLS CYP2E1 SI ALDOB CYP26B1 SETD2 DMGDH MAN1C1 ALDH7A1 PLPP5 INPP5D POLR2C ALDH6A1 SPHK1 DGKB
Column: 12967_2025_6347_MOESM2_ESM.xlsx-Table_S1-Unnamed_32

Genes (32): CPS1 CDO1 PLPP4 NDUFA12 G6PC1 SORD ADH6 GDPD3 CYP2F1 GPI CYP3A7-CYP3A51P INPPL1 GSTT2B ACAT1 CYP4A22 SPHK2 ARG1 DGKH TPI1 PC CYP26C1 DLAT PIPOX MAN1A1 HPGDS TYMP NME4 POLR2D SETD3 UGT1A8 ASMT ALDH9A1
Column: 12967_2025_6347_MOESM2_ESM.xlsx-Table_S1-Unnamed_33

Genes (31): PGM1 CYP2E1 TKFC POLR2E MDH1 CYP2S1 DGKZ NDUFA13 OAT NME1 SETD7 GOT1 CYP1A1 DLD ADH1A SARDH GDPD1 G6PC2 GSTK1 DHDH GFPT2 AOX1 DGKG PIK3C2G DPYD AKR1C3 MGAT1 AANAT SGPL1 UGT1A5 TPO
Column: 12967_2025_6347_MOESM2_ESM.xlsx-Table_S1-Unnamed_34

Genes (30): GOT2 CYP1A2 DGKQ NDUFB1 AKR1C1 PGM2 NME3 POLR2F GFPT1 ADH1B DGKD LDHAL6A CYP1A1 GNMT TMEM86B AOX1 HPGDS MAN2A1 PIK3C2A PTGIS CRPPA MDH2 UGCG ACSF3 KMT5A UGT2B15 DPYS PYCR3 CYP3A4 G6PC3
Column: 12967_2025_6347_MOESM2_ESM.xlsx-Table_S1-Unnamed_35

Genes (30): NAT8 PLD1 LDHAL6B CYP2A6 CYP1B1 MPST DGKK UGP2 FAHD1 CBS SETDB1 DGKI NDUFB2 ADH1A PIK3C2B MAN2A2 ABAT DHDH NME1-NME2 CYP1A2 UGT1A7 PYCR2 ADH1C UPB1 FH ALOX5 GBA1 POLR2G PPAT PGM2L1
Column: 12967_2025_6347_MOESM2_ESM.xlsx-Table_S1-Unnamed_36

Genes (27): POLR2H GPI CHPT1 AGXT2 PYCR1 CYP2A6 CYP19A1 CYP1B1 CYP2A13 UGT2B4 GBA2 INPP4A TST MIF DGKA ADH1B NDUFB3 PLD2 AK9 LTA4H PCK1 CYP2B6 MGAT2 LDHA ADH7 UGDH SETDB2
Column: 12967_2025_6347_MOESM2_ESM.xlsx-Table_S1-Unnamed_37

Genes (26): MCCC1 UGT2A2 NDUFB4 CEPT1 CYP4F2 ADH1C FUT8 CYP7A1 DGKE LDHB UPP2 ADH4 POLR2I PRODH GALK1 PLD3 B4GALT6 GSR INMT CTH SETMAR CYP2C8 INPP4B LDHAL6A ENTPD3 PCK2
Column: 12967_2025_6347_MOESM2_ESM.xlsx-Table_S1-Unnamed_38

Genes (26): ADH7 ACAT2 LDHC GUSB DGKB GALT LDHAL6B SDS CYP4F3 ADH5 PIKFYVE PLD1 IDH1 MCCC2 SUV39H1 CYP2D7 NDUFB5 UGT2A1 UPP1 POLR2L IL4I1 ENTPD8 PLD4 GLB1 CYP2C9 B4GALT1
Column: 12967_2025_6347_MOESM2_ESM.xlsx-Table_S1-Unnamed_39

Genes (26): NDUFB6 CYP2C18 AUH UCK1 UGT2A3 SDSL ADH1A ALDH4A1 LTC4S ADH6 POLR2J DGKH PIP4K2C GALE AOC1 ACAT1 SUV39H2 HCCS CYP2D6 PLD2 IDH2 LDHA UGT8 B4GALT2 ADH4 ENTPD1
Column: 12967_2025_6347_MOESM2_ESM.xlsx-Table_S1-Unnamed_40

Genes (26): LDHB PIP4K2A HMGCL PMM2 ADH5 GALC GGT1 DGKG NDUFB7 B4GALT3 CANT1 PLD3 CYP2S1 ALDH2 ALDH18A1 UCK2 HSD11B1 GAL3ST1 POLR2J3 CAT KMT5C UGT2B17 ADH1B SRR CP PGD
Column: 12967_2025_6347_MOESM2_ESM.xlsx-Table_S1-Unnamed_41

Genes (24): HEPH CBR1 ADH1C LDHC G6PD UCKL1 GAL3ST1 LPCAT2 PLD4 POLR2J2 DGKQ PIP4K2B ALDH3A2 LAP3 PMM1 GGT5 CYP3A4 NDUFB8 ADH6 ST6GAL1 ENTPD4 KMT5B UGT2B11 HMGCLL1
Column: 12967_2025_6347_MOESM2_ESM.xlsx-Table_S1-Unnamed_42

Genes (24): GPX6 CBR3 P4HA2 UGT2B28 LCAT PLCB1 DGKK POLR2K TXNDC12 FXN ALDH3B1 ST6GAL2 OXCT1 ARSA ADH7 NDUFB9 TK2 MDH1 ENTPD5 GMPPB CYP3A5 ALDH1B1 EZH1 LPCAT1
Column: 12967_2025_6347_MOESM2_ESM.xlsx-Table_S1-Unnamed_43

Genes (23): NDUFB10 CYP3A7 MGAT3 EZH2 ALDH3B2 OXCT2 PAFAH1B1 GPX6 ALDH7A1 DGAT1 PLA2G10 ADH4 ENTPD6 MDH2 PLCB2 GPX7 UGT1A6 GMPPA POLR3A NEU1 P4HA3 UGT2A1 TK1
Column: 12967_2025_6347_MOESM2_ESM.xlsx-Table_S1-Unnamed_44

Genes (23): GMDS ALDH9A1 SDS P4HA1 MGAT4A NEU3 NDUFB11 ADH5 AACS POLR3B PAFAH1B2 DGAT2 ALDH1A3 PLCB3 UGT1A4 UGT2A3 PRDM2 UMPS GPX2 PLA2G2D CYP3A7-CYP3A51P GPX7 NUDT16
Column: 12967_2025_6347_MOESM2_ESM.xlsx-Table_S1-Unnamed_45

Genes (22): NEU4 CYP4A11 PLCB4 ADH6 CMPK1 ACAT2 ITPA GPX2 ALDH3A1 UGT1A1 MGAT4B POLR3C PAFAH1B3 MPI SDSL UGT2B17 MOGAT3 PLA2G2E PRODH2 NDUFC1 PRDM6 GPX3
Column: 12967_2025_6347_MOESM2_ESM.xlsx-Table_S1-Unnamed_46

Genes (21): CEL POLR3D GPX1 UGT2A1 PLCD1 GPX3 PRDM9 PLA2G7 NEU2 ACAT1 NDUFC2 XDH AKR1A1 FCSK RRM1 UGT2B11 UGT1A3 PLA2G3 MAOB MGAT4D GOT1
Column: 12967_2025_6347_MOESM2_ESM.xlsx-Table_S1-Unnamed_47

Genes (21): POLR3E UGT2B10 PLCD3 NDUFC2-KCTD14 GOT2 PNPLA2 GLA MGAT5 FPGT HMGCS1 PAFAH2 RRM2B UGT2A3 GPX1 PRDM7 GPX5 ALDH2 UGT2B28 MAOA PLA2G2F NUDT2
Column: 12967_2025_6347_MOESM2_ESM.xlsx-Table_S1-Unnamed_48

Genes (19): UGT1A9 POLR1C ALDH3A2 RRM2 PLA2G12A HMGCS2 GFUS UGT2B17 GPX8 CAMKMT AOX1 MGAT5B SDHA GMPS UGT1A6 PNPLA3 PLCD4 HOGA1 GPX5
Column: 12967_2025_6347_MOESM2_ESM.xlsx-Table_S1-Unnamed_49

Genes (17): GMPR UGT1A4 MGAT4C TMLHE POLR3K UGT2B7 UGT2B11 UGT2A1 SDHB ALDH1B1 NME6 GPX8 PLA2G12B PNLIP PLCE1 CYP2E1 DAO
Column: 12967_2025_6347_MOESM2_ESM.xlsx-Table_S1-Unnamed_50

Genes (16): L3HYPDH UGT1A1 PLCG1 UGT2B28 GMPR2 SDHC PNLIPRP1 ALDH7A1 PLA2G1B POLR1D GPX4 NME7 UGT2A3 ALDH2 CYP2J2 UGT1A10
Column: 12967_2025_6347_MOESM2_ESM.xlsx-Table_S1-Unnamed_51

Genes (15): SDHD PLA2G5 PNLIPRP2 ODC1 UGT2B17 GDA ALDH3A2 PLCG2 CYP2U1 NME2 UGT1A8 ALDH9A1 POLR3H UGT1A6 UGT1A3
Column: 12967_2025_6347_MOESM2_ESM.xlsx-Table_S1-Unnamed_52

Genes (15): SRM ALDH3B1 POLR3GL PLA2G2A PNLIPRP3 UGT1A5 UGT2B10 PLCZ1 UGT2B11 GUK1 CYP4A11 ALDH1B1 NME4 UGT1A4 UQCRFS1
Column: 12967_2025_6347_MOESM2_ESM.xlsx-Table_S1-Unnamed_53

Genes (15): UGT1A9 UGT2B28 UGT1A1 CYP2C19 PKM ALDH3B2 ALDH9A1 NME1 POLR3G UGT2B15 SMS MT-CYB PLCH1 PLA2G2C LIPC
Column: 12967_2025_6347_MOESM2_ESM.xlsx-Table_S1-Unnamed_54

Genes (15): ALDH1A3 PKLR PLA2G4E CYP4F8 UGT2B7 CYC1 LIPF UGT1A6 POLR3F PLCH2 NME3 BBOX1 RRM1 UGT1A7 UGT1A3
Column: 12967_2025_6347_MOESM2_ESM.xlsx-Table_S1-Unnamed_55

Genes (15): POLA1 IMPA2 UGT2B4 UQCRC1 RRM2B PLOD1 LIPG ALDH3A1 UGT2B10 RRM1 ALOX12 NME1-NME2 UGT1A4 PLA2G4A UGT1A10
Column: 12967_2025_6347_MOESM2_ESM.xlsx-Table_S1-Unnamed_56

Genes (15): POLA2 LPL UGT1A9 JMJD7-PLA2G4B ACSS1 UQCRC2 ALOX12B UGT1A8 PLOD2 UGT1A1 UGT2A2 RRM2 RRM2B IMPA1 DUT
Column: 12967_2025_6347_MOESM2_ESM.xlsx-Table_S1-Unnamed_57

Genes (14): UGT1A3 COMT MPO PLA2G4B PRIM1 BPNT2 ACSS2 UQCRH UGT1A5 ALOX15B AGK PLOD3 UGT2B7 RRM2
Column: 12967_2025_6347_MOESM2_ESM.xlsx-Table_S1-Unnamed_58

Genes (14): LRTOMT UGT2B15 COLGALT1 CYP2B6 MGLL UGT2B10 DGUOK CDIPT UGT1A10 NAT2 UQCRHL PRIM2 GALM PLA2G4C
Column: 12967_2025_6347_MOESM2_ESM.xlsx-Table_S1-Unnamed_59

Genes (14): POLD1 COLGALT2 UGT1A8 CYP2C8 UGT1A9 HSD17B3 MOGAT1 POLR1A ISYNA1 UQCRB PGM1 PLA2G4D NAT1 UGT1A7
Column: 12967_2025_6347_MOESM2_ESM.xlsx-Table_S1-Unnamed_60

Genes (12): PLA2G4F UQCRQ INPP1 MOGAT2 CYP2C9 PGM2 CYP2E1 POLD2 POLR1B UGT2B4 UGT2B7 UGT1A5
Column: 12967_2025_6347_MOESM2_ESM.xlsx-Table_S1-Unnamed_61

Genes (12): GSTA5 GLA EPHX2 UGT2B15 UGT2A2 UGT1A10 INPP5K PLA2G6 POLR1H POLD3 UQCR10 G6PC1
Column: 12967_2025_6347_MOESM2_ESM.xlsx-Table_S1-Unnamed_62

Genes (11): POLD4 GSTA2 POLR1F INPP5J CYP3A5 UQCR11 ALOX15 PLB1 G6PC2 UGT1A7 UGT1A8
Column: 12967_2025_6347_MOESM2_ESM.xlsx-Table_S1-Unnamed_63

Genes (10): AKR7A2 G6PC3 UGT1A5 GSTA4 COX10 INPP5A PLAAT3 POLE POLR1E UGT2B4
Column: 12967_2025_6347_MOESM2_ESM.xlsx-Table_S1-Unnamed_64

Genes (10): ADPGK UGT2A2 POLE2 UGT2B15 MT-CO3 GSTO2 MINPP1 AKR7A3 LPCAT2 POLR2A
Column: 12967_2025_6347_MOESM2_ESM.xlsx-Table_S1-Unnamed_65

Genes (10): UGT1A7 ALDH3B1 ITPKB LPCAT1 RETSAT BPGM GSTM4 POLR2B MT-CO1 POLE3
Column: 12967_2025_6347_MOESM2_ESM.xlsx-Table_S1-Unnamed_66

Genes (10): LPCAT4 UGT2B4 POLE4 GSTT2 ITPKA CYP27C1 MINPP1 POLR2C MT-CO2 ALDH3B2
Column: 12967_2025_6347_MOESM2_ESM.xlsx-Table_S1-Unnamed_67

Genes (9): ITPKC ALDH1A3 UCK1 LPCAT3 GSTT1 PCK1 COX4I2 UGT2A2 POLR2D
Column: 12967_2025_6347_MOESM2_ESM.xlsx-Table_S1-Unnamed_68

Genes (9): CYP1A2 UCK2 COX4I1 ITPK1 POLR2E LYPLA1 GSTM3 PCK2 ALDH3A1
Column: 12967_2025_6347_MOESM2_ESM.xlsx-Table_S1-Unnamed_69

Genes (8): PLA2G15 UCKL1 MGST1 POLR2F IPMK ADH1A CYP2E1 COX5A
Column: 12967_2025_6347_MOESM2_ESM.xlsx-Table_S1-Unnamed_70

Genes (8): LYPLA2 IPPK POLR2G MGST3 CYP2C8 NT5C2 ADH1B COX5B
Column: 12967_2025_6347_MOESM2_ESM.xlsx-Table_S1-Unnamed_71

Genes (8): CYP2A6 POLR2H NT5C1A ADH1C MIOX GSTP1 COX6A1 PNPLA6
Column: 12967_2025_6347_MOESM2_ESM.xlsx-Table_S1-Unnamed_72

Genes (7): NT5C1B ALDH6A1 GSTM1 ADH7 COX6A2 POLR2I PNPLA7
Column: 12967_2025_6347_MOESM2_ESM.xlsx-Table_S1-Unnamed_73

Genes (7): COX6B1 GSTM5 ADH4 NT5C GPCPD1 TPI1 POLR2L
Column: 12967_2025_6347_MOESM2_ESM.xlsx-Table_S1-Unnamed_74

Genes (6): POLR2J CHAT COX6B2 ADH5 NT5M MGST2
Column: 12967_2025_6347_MOESM2_ESM.xlsx-Table_S1-Unnamed_75

Genes (6): COX6C NT5C3A GSTA1 ADH6 ACHE POLR2J3
Column: 12967_2025_6347_MOESM2_ESM.xlsx-Table_S1-Unnamed_76

Genes (5): NT5C3B CHKA COX7A1 GSTM2 POLR2J2
Column: 12967_2025_6347_MOESM2_ESM.xlsx-Table_S1-Unnamed_77

Genes (5): POLR2K NT5C1B-RDH14 CHKB GSTA3 COX7A2
Column: 12967_2025_6347_MOESM2_ESM.xlsx-Table_S1-Unnamed_78

Genes (5): NT5E COX7A2L PHOSPHO1 GSTO1 POLR3A
Column: 12967_2025_6347_MOESM2_ESM.xlsx-Table_S1-Unnamed_79

Genes (5): COX7B UPP2 POLR3B PCYT1B GSTT2B
Column: 12967_2025_6347_MOESM2_ESM.xlsx-Table_S1-Unnamed_80

Paper: PMC11929990
